Source: Rummagene, which extracts columns of genes from supplementary tables. Genes are given as human symbols even where the study used another organism, and not in the table's order.

Genes (60): PSMB10, NFAM1, CD82, S1PR4, PSMB9, ISG15, SCARF1, LILRB2, MX1, EBI3, PDCD1, IRF7, WAS, CORO1A, GNLY, CSF2RB, USP18, ITGB7, TNFSF9, XAF1, ZBP1, CD7, LTB, TAP1, NLRC5, PSTPIP1, CCL5, PRF1, BST2, NCF4, IDO1, TNFAIP2, SECTM1, HLA-C, CD14, ADAM8, CTSW, IFI6, CHST4, HELZ2, HLA-B, LGALS9, MS4A1, SOCS1, CMPK2, OASL, IL2RB, HLA-F, LILRB1, NKG7, OAS2, STAB1, PIK3R5, CXCL11, MEFV, ZAP70, BATF2, TCIRG1, CSF3R, HLA-G
Column: 41467_2018_4278_MOESM9_ESM.xls-Table_6-Gene_Symbol
Caption: cells, as compared to subtype 1 and subtype 3 (Fig. 3b and Supplementary Data **6**)  Supplementary Data 6

Genes (1493): CXADR, COL6A1, GPR84, C16orf86, SHISAL2A, PEAK3, NLRP3, CTSK, JAK3, HSPB6, GOLGA8N, RGS7BP, GLTPD2, PCDH7, FBXL7, CRAT, ADGRA2, HLA-DRA, APOL1, FAM180A, MOV10L1, ABHD8, CCL4, TAL1, SH2D1A, MATN3, JAM2, TTC9, IL2RB, TSPAN6, ZNF208, RAMP3, ULBP2, TMOD1, TRPC6, ADAMTS1, TM4SF19, ARHGEF25, COL3A1, CCN2, FMO3, GRID1, PCDHB2, CNDP1, ASXL3, GLI2, CTSW, GASK1A, RASSF2, THPO, SCARA3, ZNF681, CYBRD1, MT2A, CD79A, KLK7, TOP2A, CH25H, C1S, PHYHD1, IKZF3, MYO1G, SLC10A1, ISLR2, NLRC3, SERPINF1, TINAG, ZNF521, ZBTB7C, IL21R, GIMAP5, TNFAIP2, CHST4, SLIT2, ARHGAP28, ATRNL1, PLAT, INHBC, PRAM1, NR3C1, TRIM7, SLC5A9, CFH, C2CD4C, CIROZ, RTN1, MT1X, SLC26A2, DAAM2, ACSL6, TNFRSF8, RASAL3, FLI1, CPXM1, GSDMC, MEFV, GADD45G, ADD2, SLITRK4, NME8, EMP3, JHY, RGS18, ASPA, STAC, CLIC6, SPAG17, TNF, SLCO2A1, PRICKLE1, IRF4, GNLY, MMP19, COL10A1, CSMD2, PDGFC, FERMT3, CCR7, EGR2, ABCA10, FOLR1, AFAP1L2, FAM149A, ROR1, MDFIC, SPART, NPAS3, PMFBP1, KANK3, CCDC8, TAMALIN, TMEM200B, CRHBP, DPT, TXLNB, CSGALNACT1, ATF5, FBLN2, PRCD, KCNE4, NRG3, SAMSN1, SETBP1, DOCK2, ABCA6, ANK1, CBR3, TNXB, HBA2, AVPR1A, ANGPTL6, FCGBP, TYMP, ZNF467, COLEC12, RIMBP2, SLAMF8, MEIS1, DCLK2, TESPA1, EML5, ALPK2, BHMT, CRISPLD2, MAFB, TPX2, FXYD6, TRAF3IP3, CFI, ELN, SUSD2, CDO1, RADIL, ACE2, PDLIM7, SYNE3, COL18A1, OLFM1, GLIPR1, KCNJ16, CDCA7L, PLA2G5, IGFL2, CD8A, SHANK1, LAMA2, VSTM4, ADAM33, MAMLD1, ZFPM2, CD3D, AGXT, STAB1, CCDC175, ATOH8, ANKRD65, TMEM119, TPSB2, TBX21, UROC1, PLCB2, LMOD1, EVA1B, ZNF667, CIITA, GLIS2, GSTM5, JAKMIP3, IL4I1, RELN, ZNF365, HS3ST3A1, TSHZ2, ENTREP1, NBEA, EVC, NLGN4Y, TP63, EFCC1, TMEM100, SELE, CTNND2, IGFBP3, CSF1R, MICU3, TNFAIP6, ADAMTS2, SLC22A17, SRPX, TRIM22, ATP10A, LDOC1, SLA, MCF2L2, WNT7B, DNAJB5, CCN4, SCN7A, SYPL2, SLC25A47, CYSLTR1, STX11, SCARF1, CILP, ADGRG3, ADGRG2, LIMD2, LAYN, C1QC, TTK, PALM2AKAP2, TSHZ3, HLA-DRB1, CCDC80, PTPN22, RUNX3, CCN5, CSF3R, NCF1, DUSP1, DOK2, HLA-DPA1, VAV3, MT1G, SOX8, CIDEB, KLK10, MS4A6A, BACH2, COL9A2, B3GALT5, PTGDS, GIMAP7, FPR1, TIMP2, SV2B, IL12RB1, CCDC184, EVL, SLC51B, GPR68, TNS2, GLIS3, PLA1A, DISC1, MRC1, LY86, COLEC11, HCLS1, SLC6A12, CD248, OTULINL, FOXA1, CCL22, LGR5, ZNF469, PI15, PEG3, MAN1C1, C4B, NAV3, THBS2, COL5A1, C4BPB, NFATC1, LAMC3, DERL3, LCAT, CLEC1A, NPR3, NCKAP1L, P4HA3, IFI16, SLC15A3, TRO, ZNF135, MUC1, CD3G, TERT, DSCAML1, IL1RN, IFFO1, PRKCH, MPO, NLGN4X, PDLIM2, MPDZ, PTGER2, SPOCK2, ZAP70, COMP, DZIP1, PDE1B, OIT3, CD4, GIMAP6, RASGRP2, DPY19L2, CLEC10A, AREG, PDCD1, FYN, SLFN11, TIAM1, FTCD, RBMS3, AFF3, TRERF1, GZMK, PABPC4L, DNASE1L3, HAL, VCAM1, APBA2, SOX18, ADRB2, NTN1, THBD, MMEL1, AGR2, ARHGEF6, NLRC4, OSMR, GPC6, PAX6, CFAP54, MEIS3, ASPG, COL6A3, TNFRSF10C, VENTX, NLGN2, DPYSL3, MS4A7, MMRN1, TFR2, SAMD9, USH2A, SERPINE1, HOXD3, SLC1A2, FPR2, SNPH, SHOX2, PLEKHG4B, TF, PIK3CD, FBXO39, LILRA1, GAPT, TWIST1, KLKB1, LRRC25, LDB3, SYNGR1, HTR2B, PDZD4, KLRG1, JAML, SLC14A1, CD5L, HSD11B1, ENG, SCN1B, DOCK10, PRRX1, HLA-DQA2, ITGAL, PPP2R2B, CD163, CD28, SERPINC1, ZNF132, SLAMF1, PARP15, GAMT, PDE2A, RBP5, C1R, PARVG, SMTNL2, C4A, WNK3, P2RY10, VWF, CD1D, ZNF154, TGFB3, SIGLEC9, ANGPTL2, IL1B, IL33R, SIGLEC10, MAP3K12, STRA6, HK3, MAP1A, LAG3, RSAD2, GDPD5, SERPINF2, CYP1B1, TSPAN11, ARHGAP20, BGN, ANO2, CEACAM3, GPBAR1, C1QTNF1, PGM5, SLAIN1, GZMA, TCF21, FGF7, SP140, AR, UCHL1, RIPOR2, LMO2, PDE7B, PCDH9, PINLYP, LTB, FGD2, ABCD2, GFPT2, HSPB7, SLC34A2, SLC9A9, NALCN, HIC1, PPFIA2, FGR, KCNT2, ESR1, PRDM6, GIPR, COL4A4, CHIT1, PTGIS, EFS, ADAMTS15, KCNJ10, F3, TMEM132E, VSIR, ARHGAP9, LILRB5, NGFR, IGFALS, TNFRSF18, PLEKHO1, GHRL, MUC16, LYNX1, SEPTIN4, CBLN3, ADA2, GPR171, CAMK4, A4GALT, CCR2, WAS, FGD3, MS4A2, HIVEP3, SIRPB2, EBF1, SIGLEC12, IGFBP7, CSPG4, ZBTB46, ANXA13, WDFY4, TNIP3, CORIN, GIMAP1, WIPF1, ZEB1, SUSD4, LYL1, SOBP, TMPRSS9, VSTM2L, HS3ST3B1, KLRG2, ADAMTS10, CHST11, PALLD, GBP1, BMPR1B, GGT5, PLGLB2, LRCH2, PXDC1, TENM4, FCGR1A, ADSS1, IL18RAP, KCNJ15, PLAGL2, MFAP4, TPSAB1, INMT, ADRA1A, CAVIN3, SOCS3, COL1A2, ACSL1, CELF5, SLA2, APOA5, NDN, FAM107A, SLAMF6, EFHD1, RORB, CHST1, CCR4, VMO1, SLC18A2, SLC6A1, RBP2, KCNA3, HOXD8, ABI3, DOK5, PNMA3, ITGA10, KRT7, KCNMB1, SDS, LTBP2, CYP1A2, GIMAP4, MXRA5, KCNJ8, TENM2, ELAPOR1, HLA-F, TLR10, HGFAC, ZNF366, DCSTAMP, PTGDR, IDO1, RHEX, TLR6, IGSF21, MAOB, IL7R, EVI2B, ABI3BP, LCN2, APOC3, FGF2, ITIH4, SOCS2, MT1F, NTRK1, SLC6A4, TIGIT, COL25A1, KLRB1, SLC19A3, DCN, PALMD, TFAP2A, ZBP1, CXCR6, SALL1, ST6GALNAC5, ALOX5, SFRP4, SDK1, CD40, FMO2, MMP25, CHRD, ANK2, CEACAM4, FCRL3, HLA-DQB2, HECW1, BLVRA, SNAI3, MYO1F, ITPR1, GPR85, RIPOR3, LILRA2, PRPH2, P2RY13, SLC1A3, SCG2, ZNF671, FAT4, HS3ST2, THEMIS2, CAMKV, RCSD1, CHI3L1, ZEB2, IL1R2, ADARB2, STEAP4, TBX15, ITGAM, UGT2B17, PLEK, ADGRF1, KIAA1755, CD5, ZMAT1, ATP1A2, FMNL1, PHYHIP, ARHGAP25, MNDA, GALNT15, GPR162, CSF1, LAX1, EPHB6, EHD2, CMKLR1, FBLN1, PTPN13, ANTXR1, SIRPG, DTX1, RUNX2, CFAP300, TENM3, TRIB2, CD2, IKZF1, SAMD11, CEACAM21, MAT1A, BHLHE22, PLAG1, MYO16, PRELP, SLC28A1, VPS35L, SCARF2, GJA5, NCAM2, TGFB1, MAF, PROZ, OLFML1, HAMP, CTSE, RDH16, LCK, SGIP1, ACKR2, EPHX1, IFI44L, CYP26B1, PLXNB3, ARHGAP15, EXTL1, SULF1, EFEMP1, AGAP2, TBC1D10C, CD22, GNG7, CUBN, NLRP1, LILRA6, CDCA7, TNFSF12, PAMR1, BHMT2, PALM, NIBAN1, IL10RA, ITM2A, GPR55, BHLHE41, C16orf54, POTEF, CLNK, TBX2, GNAO1, ARHGAP30, RCAN2, SIRPB1, TBX1, MXRA8, SCN4B, CCN3, GAS7, EMILIN1, IL6, S100A3, GMFG, HDC, PTPRS, KIAA0513, FAP, CASS4, CXCR2, PLEKHB1, NHSL2, S1PR4, HAPLN3, GDF7, LONRF2, HLA-DPB1, ADHFE1, HAS1, B3GAT1, PCOLCE, ENTPD1, PHLDB2, RASSF5, PIK3R5, CYTH4, FAM20A, ADAMTSL3, F13A1, GPR65, SEPTIN1, MYBPC3, COL11A1, BMERB1, ARRDC5, TRIM58, CDH23, GCGR, CD247, DIO2, TXK, TOGARAM2, GPR132, ITK, CALHM2, FCMR, NUP210L, ABCB4, PLCL2, RAMP1, PCDHB4, SAMD3, LOXL1, SLC4A4, LCNL1, NAT2, AKR1D1, COL1A1, RFTN1, MEOX1, REG4, SDR16C5, PLPP4, SPARCL1, BOC, ADAMTSL4, GATA2, CMPK2, RIC3, LRRC32, TOX, AMZ1, SFRP1, FOXP3, ST6GALNAC6, JAKMIP1, DOCK8, NNMT, RORA, HTRA3, PRDM8, CDH11, MLPH, PTCHD4, VNN2, COX6B2, CST1, P2RY8, PYHIN1, ANKRD44, SPI1, RYR1, PNPLA3, FNDC4, SSPN, IGLL5, SLFN12L, CD14, MEI1, PREX2, OR6A2, CIMAP1B, RUNX1T1, C7, PTPRT, KLK11, CCL3, KLHDC7B, DRC11, TAGAP, SYNDIG1, FES, SPATA18, LILRB4, PGLYRP2, UPB1, HTRA4, COLGALT2, NTRK2, GALNT17, GFRA1, ALOX5AP, XIRP1, EBF4, CRIP2, CBFA2T3, GLRB, MAPK11, CPZ, CXCL11, ABLIM3, HSD17B6, MSC, MAP6, CYP2E1, ESR2, DPYD, GDPD2, LILRB2, C1QTNF7, PDLIM4, APOE, MT1M, SARDH, SCEL, RASGRP1, WASF3, OR2AG2, FAM20C, FRMD6, GPR78, CD69, PTAFR, LILRA5, TNFSF18, RSPO3, FIBIN, PLCG2, DDR2, KLK6, GLP2R, PDZD2, LST1, SPN, APOL4, S1PR1, DUOXA2, WNT2, H4C6, REEP1, PLA2G2F, PGR, ABCA9, EDN2, TMEM220, PRF1, RGMA, PDGFRA, SGCA, CELF3, CD300LF, PLCD4, ALOX15B, SCIMP, SELP, PODN, APOL3, NRG1, SIGLEC1, LMCD1, KLRD1, GLI1, NUGGC, IGF1, CAND2, LRRK2, CCN1, CSDC2, APOA1, CHRNA4, GPR174, MAPK10, MYOCD, RASGRP4, MRGPRF, BRSK1, AXL, SYNE1, EPHA3, CCDC141, CACNA1I, RGS19, GLI3, PRG4, CD52, NIBAN3, HSPB8, LILRB3, NTF3, HLX, DAPP1, PLEKHH2, DRD2, SELENOM, COPZ2, BST2, LILRB1, TVP23A, NFAM1, SPIB, CSF2RA, OGN, FAM110B, DTX3, FOLR2, TDRD10, ZNF483, COL6A6, KCND2, P2RY14, EOMES, ACSM5, RAI2, PDGFD, SLC49A3, STAT4, CD74, VAV1, ASB2, SERPING1, DOCK3, PRODH2, FBLN5, C11orf96, CYP46A1, FLRT2, BEAN1, EDA2R, SLC37A2, COL24A1, SLC16A2, HLA-DQB1, TNFSF8, PKIA, EPHA4, MAP7D2, APOC1, POU6F1, FAM78A, GRAP2, LIFR, ECM2, TRIM55, KIF26B, NRXN2, CYP4A11, TMEM121, FOSB, EGR3, HACD4, TIPE2, SLC25A34, TAGLN, BATF3, PEAR1, SLC22A1, MUC6, XCR1, PER3, ZFHX4, LAT2, ALDH8A1, THSD7B, CYP2A6, FCN1, ZDHHC15, MZB1, ACSS3, PDGFRB, CD33, DPEP2, ST8SIA1, PLD4, PLXNA4, TMC8, RNF150, CR1, RARRES2, SH2D3C, ADGRE1, TNFSF14, TSC22D3, DMGDH, CCR5, ECM1, COL8A2, LY9, PTPN7, AIM2, GIMAP8, THEMIS, HVCN1, IRAG1, A1BG, LCP2, TAT, PDE6B, EFNA5, FASLG, IL16, MILR1, SAMD9L, CD226, XAF1, RHCG, NTSR1, C1orf162, FOXP2, KCND3, C1QA, TUBB6, FGL2, CPED1, APBB1IP, CTLA4, NCAM1, CEP85L, ZNF540, PDPN, STOM, SYDE1, GNG4, SIGLEC7, SLC47A1, CLDN11, PLXND1, GATA3, TOX2, BLK, HSPA1A, FCN3, CRTAM, LCP1, UNC5C, CD27, BATF, CD6, TFPI2, LRRC8C, FERMT2, PPM1M, ITGAX, SPON2, CNTN4, TENT5B, GADD45B, OIP5, LRG1, ICOS, GPX3, KCNAB1, MCC, DOK6, HDAC9, LIPC, P2RX7, NTRK3, LAIR1, WDR86, FLT3, GATA4, LIMS2, ACAP1, LYVE1, AMDHD1, JSRP1, GNG2, PPP1R18, IL1R1, NRROS, WNT4, ATP8B3, NPR1, DZIP1L, HBB, RTL5, ANXA1, COL5A2, PRDM1, POU2AF1, ZNF382, SCN3A, ZNF626, HOXB2, ATP8A2, DOC2B, SSC5D, LUM, CORO6, GPR141, PNMA8B, ENTREP2, GAB3, GLT1D1, MGAT4C, GFRA2, TMEM204, VXN, LPA, CCBE1, SOCS1, DUOX2, SOX5, TTN, ACOT12, IL18R1, WNT9A, ALDH1L1, PCDHA10, FPGT-TNNI3K, FCRL5, KIAA1614, BMP5, LRRC15, LRAT, GBP5, SEMA6B, C2CD4A, RARRES1, STARD8, SASH3, HLA-DOA, INHBA, JCHAIN, TMEM130, TSPAN4, TPST1, CCL19, MEX3A, TRAT1, RNF180, ZNF831, ZNF385D, CYS1, CYP7B1, SLC45A1, CEP295NL, IHO1, PPP1R16B, TNFRSF9, NALF1, SVEP1, GLT8D2, CLEC11A, NPTX1, FIGN, PRKAR2B, MEIS2, IGFBP5, LTK, ADAMTSL2, CD53, BNC2, KIFC3, NEGR1, DUSP4, COL16A1, ZNF578, CHSY3, PLA2G2D, PRKCB, HCK, ADCY2, COL14A1, TYROBP, PDE4B, EVC2, CHST2, SLC24A4, IL2RA, GYPC, TRPV6, CXCL12, SHISAL1, A2M, SHISA3, C3, DTHD1, IL9R, ALPK3, MAP4K1, PRR16, SUSD5, CD7, ARK2C, MRC2, TRPV2, SHC4, SLC25A18, ICAM1, GREM1, TMTC1, AMH, PDE1A, CLDN5, STOX2, RAB44, PLCH2, SRMS, NKG7, ITGA4, SIGLEC8, IGFBP6, KRT6B, CD48, MOXD1, FGFR1, ATP1B2, MKX, KCNMA1, RHOH, RBPMS2, CACNA1H, CD96, TNFRSF4, CCL2, ST3GAL1, PAK3, COL4A5, MMP2, SLC16A7, GBP4, DEPP1, CPA3, NXN, PIK3CG, MRAS, HLA-DMB, PANX2, COL6A2, ZNF582, CD3E, CAMK1G, TBXA2R, JAKMIP2, DUOX1, ITGB2, ADGRE3, GRIP2, ADGRB3, MS4A1, CARD6, SLIT3, SHC2, COL4A3, RGS17, PSTPIP1, TNFSF4, BMP6, PCDHB5, UBASH3A, TMEM200C, CD300C, RARB, STMN2, DKK3, TMEM140, FAM167A, PHLDA3, SFRP2, MYO1A, PTPRC, CNTNAP3B, CCL5, DACT1, CALHM6, HGF, LSP1, ITGAD, KLF2, GLRA2, OSR1, PNMA8A, CNKSR2, CD200R1, EREG, FOXD2, SELL, CORO1A, GABRB2, VASN, SFMBT2, DDX43, CLEC7A, STAB2, CACNA1C, C11orf21, ZNF280B, DSEL, ALPL, OPRL1, ARHGAP24, SLC7A2, SCD5, BANK1, ADGRL3, NELL2, DAO, HOPX, SELPLG, LAMP5, CBLN1, PIK3R6, IPCEF1, HLA-DRB5, ABCA8, KIF17, SLC16A1, GCNT4, CST7, WNT5B, PLIN5, CD274, VSIG2, TAFA5, SOX14, CFP, CYP4A22, CCDC180, NRN1, CDH19, TRPS1, KCNJ5, RIMS3, FBN2, AEBP1, ZBTB16, KCNE1, CCDC13, HAND2, DKK1, UST, RAB34, TENM1, CNRIP1, NAP1L3, MGP, STOX1, FAM163B, BTLA, F2RL2, APOBEC3G, DLC1, GABRP, ANPEP, GAS1, CSF2RB, ACOXL, IFITM10, FCGR2B, ITGBL1, CLMP, ENOX1, ALDH1A2, CACNA2D1, AOC3, SLC2A6, ADTRP, HLA-DQA1, ZNF418, KLHL6, GFI1, SNED1, CYGB, MT1E, DACT3, ISLR, ZIK1, PLCXD3, CYTIP, DLX3, ZMYND15, RASSF10, CHRDL2, TMEM273, ASGR1, ANKRD33B, IGFN1, SYNC, C1QB, IRAG2, ADGRB1, CD244, ZIC5, HRH2, SMARCD3, FBLN7, PTGIR, ABCC9, C6, CA2, CLEC12A, MDGA1, KCNK3, F12, ADH1B, METTL24, KLF15, SYNPO2, NTNG2, PTH1R, IRAK3, ANKS1B, ZFP82, KLF9, USP18, ELFN1, HCST, CD177, ADGRD1, CLDN14, SRL, DNAH9, PLAC9, GNGT2, WNT10A, SLCO1B1, CD37, MAMDC2, ATP8B2, LHX2, CCL21, ANGPTL1, FCRL2, CIB2, DSCC1
Column: 41467_2018_4278_MOESM5_ESM.xls-1v2_3-Ensembl_ID
Caption: metastases from patients undergoing partial hepatectomy of resectable liver metastases (UC, NS, MSK1, and MSK**2**)  Supplementary Data 2

Genes (1495): WNT9A, COMP, COLEC12, NLRP3, HK3, RGS17, PHLDA3, ISLR, ENOX1, FCGR1A, PCOLCE, P2RY10, HDAC9, GNAO1, GIMAP4, MDGA1, MLPH, RDH16, PLCH2, SCG2, THBS2, MAT1A, JAKMIP3, PPFIA2, TNIP3, CDCA7L, GNLY, CNTN4, COL5A1, ACE2, DIO2, UBASH3A, CCL5, LST1, FOLR2, COPZ2, HRH2, SCN4B, ZBTB7C, POU2AF1, FCGBP, SLC16A2, SYNPO2, PPP1R16B, SLC16A1, TAGAP, PALM2AKAP2, MILR1, SCARF2, OGN, CD300C, HLA-DQA1, GNG7, SETBP1, RIPOR2, MNDA, FBLN1, TMEM119, PRDM8, PDLIM4, C16orf54, PTGDR, LCN2, SOX8, EVC2, COL14A1, HLA-DQA2, DOCK3, ESR2, PGR, DACT1, ASPG, DISC1, TENM3, TCF21, PLCXD3, THEMIS, FOXP3, HLA-DRA, SLFN12L, SOX14, DCSTAMP, CFH, KCNJ15, EVI2B, SLC4A4, C11orf21, MUC6, GCGR, RGMA, PANX2, CD40, DPEP2, MEFV, GFI1, SLCO2A1, PLXND1, TMEM273, DTHD1, SP140, SIRPB1, TRAF3IP3, A1BG, SMARCD3, KCNK3, NDN, DLC1, PRELP, MYOCD, ABI3BP, PDLIM2, ABHD8, PLAT, ATP8B3, C16orf86, CEP295NL, PLCD4, BNC2, UNC5C, HLA-DPA1, PRODH2, ATP1A2, GIPR, CTSK, SLIT2, OLFM1, STEAP4, ANPEP, SPON2, CD37, HACD4, PRICKLE1, FAM78A, PCDHA10, RGS18, MEIS2, NAV3, TBX15, MDFIC, CD96, ABCD2, PDE2A, JSRP1, ROR1, PLXNA4, LAMA2, CCR7, HECW1, MAP7D2, PAX6, GNG4, DRC11, MYO1G, ITK, PLAGL2, CDO1, CD27, RFTN1, PALMD, SLC7A2, PLEKHO1, GADD45G, SYNC, CAMKV, BLK, STOX2, PNMA3, SOCS3, TENM2, TERT, AOC3, LYVE1, BTLA, APOL1, COL25A1, RHOH, VMO1, LRRC8C, SFMBT2, ATF5, RASSF5, TRIB2, CCDC39, NRXN2, DAAM2, LCAT, P2RY13, FCRL3, MAN1C1, ITGAD, ADGRG2, PTAFR, WDR86, DMGDH, MICU3, CD4, LTBP2, NELL2, CRHBP, ALOX15B, HAMP, ZFHX4, STX11, CCDC180, CSF3R, TRIM55, FPGT-TNNI3K, IGFALS, GLP2R, TVP23A, WNT2, KCNJ5, S100A3, JAKMIP1, PDE1A, ADGRE1, S1PR1, EFNA5, FAM107A, HCLS1, ENTREP2, NLGN4Y, CMPK2, ANO2, GREM1, IRAG2, SLC26A2, CYP4A22, MYO1F, BHMT2, PGLYRP2, TMOD1, FGFR1, RSPO3, RARRES2, ACSL6, DAO, ANKRD65, CST1, PNPLA3, CTLA4, CCL21, TPSB2, CDH19, SCN1B, BMP5, COL11A1, ADD2, CCL19, CIROZ, TM4SF19, GZMK, CCR2, PABPC4L, FBLN5, FMO3, LCP1, ADAMTS10, CFP, SERPINF2, LIMD2, CCN5, FPR2, LY86, FXYD6, IDO1, TMC8, LTK, ITGAL, BATF3, STAT4, SCN3A, ARHGEF6, NLRC3, MT1X, KLF2, VPS35L, MEOX1, SHISAL2A, IGFBP6, PTGIR, COLEC11, CXADR, ZNF135, ARHGAP20, AMDHD1, COL24A1, GJA5, SPATA18, APOC1, SVEP1, PGM5, SLAMF8, AR, PKIA, FBXO39, SNPH, LY9, CD300LF, DUSP1, F3, HLA-DOA, ATP1B2, SCN7A, PARP15, MGP, CBR3, CD163, ADTRP, CAMK1G, COL1A2, DKK1, TENT5B, EDA2R, MATN3, CRAT, CEACAM21, ICOS, CYGB, NIBAN1, CYTH4, PNMA8B, LCP2, FAM167A, PODN, GSDMC, CHSY3, CSDC2, NLRP1, RIC3, DCN, BHLHE41, HTRA4, SFRP2, IKZF3, CCN2, IGFBP7, CYP2E1, FMNL1, EPHA4, ACOXL, REG4, SLC6A4, RNF180, HLA-DQB2, RGS19, DTX1, TINAG, VCAM1, ENTREP1, KLF15, BHLHE22, FGF7, CD7, TLR6, ASB2, PCDH9, PTPN13, IL9R, PRG4, SLC18A2, SLC25A47, CD33, SLC16A7, FLT3, PTPN7, PDPN, RASGRP2, PALLD, TRERF1, MRC2, VSIR, LMOD1, DZIP1, DSCC1, ITGA4, SOBP, EPHB6, ABCB4, LRCH2, USH2A, DOK2, HOXD3, DNAJB5, C6, LAT2, SLC1A3, APOC3, CD247, DOCK2, INHBC, GPR55, ANXA1, GIMAP5, CLDN14, CLEC1A, MYBPC3, PLGLB2, NUP210L, SDS, SDR16C5, C1S, LILRB2, FGF2, SIGLEC8, PHLDB2, CFI, SERPING1, TPX2, CD200R1, RASSF2, ZNF483, PMFBP1, HVCN1, SIGLEC12, LILRA1, PDGFC, PTPRC, PPP1R18, CAMK4, GRID1, EFHD1, SLC6A1, CMKLR1, IGSF21, ZDHHC15, TNFRSF4, CYP1B1, SCARA3, CRTAM, LHX2, SPAG17, CD6, ITPR1, GFPT2, PXDC1, GLIPR1, EVL, PEAR1, DOCK10, F2RL2, ADGRD1, IL18RAP, PRDM6, NFAM1, COL4A3, RELN, SARDH, HSPB8, AGR2, F13A1, SAMD11, C11orf96, SAMD9L, KCNMA1, MRC1, CCDC175, HSD17B6, CPED1, P4HA3, SLC19A3, IL12RB1, ARHGEF25, CSF1, WASF3, MS4A2, KANK3, PHYHIP, ZNF208, CDH23, COL3A1, SHOX2, LILRB5, PPP2R2B, ANKRD44, WNT10A, NRROS, TSHZ2, SLC5A9, MOXD1, TMEM140, NLGN4X, TNFSF8, ECM2, HGF, ZNF540, KIF17, CIMAP1B, SGIP1, CYP7B1, OSR1, CACNA1C, ZFP82, PLEKHB1, TBX1, ASPA, ACSS3, TIGIT, MEIS3, LYNX1, KCNA3, CRISPLD2, DACT3, HIVEP3, FES, SERPINC1, HIC1, EVC, NXN, SHISAL1, DZIP1L, CCL22, MS4A6A, SLC15A3, GZMA, BRSK1, ZEB1, ZNF521, CNRIP1, KCNJ16, PLEKHG4B, DPT, UST, TAMALIN, DDX43, PLAG1, ANKRD33B, ITGB2, HTR2B, SEPTIN1, GPR85, PDE7B, WNT5B, ZNF831, B3GAT1, CHIT1, SHC2, RUNX1T1, ABCA8, ADGRB1, GPR141, CRIP2, ITM2A, FERMT2, RAMP3, BACH2, RTL5, PLXNB3, SV2B, MUC1, ADAMTSL2, SASH3, ITGA10, RORA, ZNF385D, SAMD3, SFRP4, LRRC25, CACNA2D1, PRR16, KIF26B, MT1E, VENTX, TP63, RNF150, MOV10L1, STRA6, NBEA, NHSL2, SYDE1, PRF1, FAT4, ADGRL3, FBN2, FCRL2, ARHGAP9, GNGT2, GFRA1, PRCD, KCND3, ENTPD1, LILRA6, CLEC10A, IRAG1, THEMIS2, CSMD2, ZBTB16, EML5, CIITA, SYNGR1, NTRK1, GLIS2, ZAP70, ALDH1A2, CYS1, NR3C1, HLA-DPB1, SNED1, RBPMS2, LILRB1, ACKR2, ADCY2, MMRN1, AMZ1, GLTPD2, PSTPIP1, PROZ, NIBAN3, PCDHB4, CSF2RB, EVA1B, KLK11, SIGLEC1, FIGN, CYP4A11, DCLK2, AGXT, ASGR1, ZNF154, SLC6A12, MMEL1, CIDEB, COL6A6, CFAP54, ELN, SPI1, UCHL1, PRKAR2B, SCEL, C1orf162, TMEM121, ELFN1, ZNF578, MMP25, COL9A2, LDB3, SLC14A1, TYROBP, SLAMF6, STOX1, IGFN1, ST6GALNAC5, C4A, CD5, TENM1, NUGGC, GOLGA8N, LRRC32, CCL3, SIGLEC9, HLX, FOXA1, IL1R1, CD48, PEG3, CBLN3, CD3D, BOC, ESR1, THBD, CCDC13, GATA2, S1PR4, FGR, GLI3, HS3ST3B1, PYHIN1, MRAS, TNFRSF18, MRGPRF, TMPRSS9, PER3, GLRB, SYNE3, EFCC1, CHST11, A2M, C7, MXRA5, C2CD4A, SPIB, SAMSN1, TNFRSF10C, ASXL3, KCND2, HSPB7, DOC2B, ITIH4, PCDHB5, PI15, NRN1, RHEX, KIAA1614, LONRF2, NPAS3, BGN, CD74, GATA4, DUOX2, FOXP2, AIM2, TMEM200C, HOPX, IGLL5, KCNJ8, LILRB3, SELPLG, LRAT, SAMD9, TMEM220, ICAM1, MFAP4, TNFSF12, CD274, HLA-F, ADAMTSL4, ACOT12, APBA2, CHRD, CTSE, DKK3, SLAIN1, GNG2, SELE, NCKAP1L, TTN, STOM, CCN1, WNT4, AKR1D1, GRAP2, SPOCK2, EFEMP1, CARD6, OTULINL, EGR2, ZNF469, IL2RA, DOK5, KCNAB1, SUSD4, TRPV6, OPRL1, SSPN, ARRDC5, NFATC1, HSPA1A, KLKB1, OR6A2, ZNF467, COL16A1, TNFSF18, MT1M, ZNF382, CSPG4, HLA-DMB, PLCB2, SLC1A2, KCNE1, ARHGAP30, DPY19L2, JAKMIP2, SPARCL1, METTL24, FASLG, MMP2, FCGR2B, FOSB, CH25H, RIPOR3, EBF1, TNFRSF8, TRPV2, ZFPM2, ZNF582, COL4A4, GLI2, RARRES1, CD28, MAOB, ZIK1, ADGRG3, FOLR1, STAB1, RAI2, APOA5, XIRP1, APOA1, APOBEC3G, TMEM204, ADA2, LCK, ITGBL1, EXTL1, IKZF1, KLF9, PIK3R5, POU6F1, VSTM2L, ZNF280B, ZIC5, TTK, SYPL2, HCST, SELENOM, CPZ, CBFA2T3, FIBIN, TNFRSF9, APOL4, NTNG2, TWIST1, NGFR, RGS7BP, CEACAM4, RCAN2, PAMR1, SH2D1A, CACNA1I, AXL, FGD2, GATA3, TNF, CSGALNACT1, RYR1, WNK3, EHD2, SCIMP, DAPP1, DOCK8, GPR65, WAS, MUC16, NTRK2, P2RY8, CALHM6, ATOH8, DTX3, CLNK, ALPL, GALNT15, PLA1A, TBC1D10C, PARVG, PLA2G2F, LILRA5, MAMLD1, LUM, ARHGAP25, CD1D, ANK2, RIMS3, ADAMTSL3, RHCG, FERMT3, SGCA, CPXM1, F12, SPART, CD5L, CYTIP, MAF, ABCA10, CCDC141, NPTX1, KCNE4, SRMS, PLA2G2D, TIPE2, FCMR, TNXB, SYNE1, PTCHD4, JAML, NTF3, CELF5, ISLR2, PREX2, RBP5, RSAD2, IFI44L, CD226, EPHX1, ULBP2, ZNF667, TXLNB, KCNJ10, EPHA3, PRDM1, SDK1, P2RX7, AMH, RTN1, POTEF, ATP8B2, HCK, SALL1, ADARB2, NALF1, FLRT2, IL33R, NPR3, HGFAC, CD244, GAS7, SOX5, CXCR6, PRPH2, FAM110B, TRAT1, EGR3, KLK10, UGT2B17, LIPC, CHRNA4, COLGALT2, SLA, RIMBP2, CYP2A6, CCDC8, IGFBP5, TTC9, GIMAP1, TRIM7, GRIP2, PNMA8A, MCF2L2, TMEM200B, MKX, MAPK11, ADGRE3, SLC25A18, EREG, C1QTNF1, SLC2A6, GPR84, SFRP1, SH2D3C, LIFR, ADAMTS15, ALOX5, PDE4B, ZNF626, KLK7, CYP46A1, SEPTIN4, HOXD8, THPO, GPR78, PDZD4, EFS, NLGN2, MS4A1, OSMR, PTGDS, CYP26B1, BMERB1, CLDN5, TMEM130, CORO1A, ACAP1, MYO16, HAL, AEBP1, TMTC1, MT1G, CST7, EBF4, ALDH1L1, ADSS1, PLD4, IL6, HS3ST3A1, GAMT, NCF1, CLEC12A, APBB1IP, ZMAT1, LAG3, MXRA8, CD53, GBP4, JAM2, GAB3, MT2A, GLI1, FAM20A, RASGRP4, LMCD1, MEI1, DSEL, COL1A1, SRL, LRG1, STAB2, MAFB, GAPT, SUSD2, NTN1, ST8SIA1, GABRP, FTCD, TESPA1, ZNF366, TNFSF4, PAK3, CD69, PIK3CD, MAP4K1, GSTM5, TAGLN, KLRD1, IL2RB, PCDH7, TAL1, GDPD2, SERPINE1, ITGAM, COL6A1, GADD45B, IL4I1, BLVRA, GLIS3, GGT5, AGAP2, ZBTB46, LCNL1, DPYSL3, ARHGAP28, FRMD6, WDFY4, FAM20C, MGAT4C, STARD8, KLRG2, PDGFRA, IL7R, CCDC80, GAS1, PALM, VXN, TYMP, GLRA2, NCAM2, CLIC6, GBP1, OLFML1, CD2, HSD11B1, LTB, ABLIM3, ITGAX, TNFAIP2, CCR4, CAND2, CLEC7A, GABRB2, RAB44, NEGR1, CAVIN3, KLK6, B3GALT5, TFAP2A, GIMAP7, CORIN, CD14, C4B, FBLN2, CTSW, HOXB2, ZBP1, KRT6B, TSHZ3, WIPF1, COL4A5, EMP3, SLC45A1, IL1B, PTGIS, PRRX1, AREG, RASAL3, KIFC3, IPCEF1, SLC37A2, CDH11, SLA2, SLAMF1, PTPRS, HBB, DNAH9, RASSF10, JCHAIN, FGL2, GPX3, COL10A1, FAM149A, SLC49A3, RASGRP1, ARHGAP24, MAP3K12, A4GALT, PLEKHH2, RCSD1, FGD3, RUNX3, MZB1, CBLN1, SLCO1B1, MAP6, GPR162, CLDN11, MYO1A, HLA-DRB1, FAM180A, CR1, PTGER2, PDGFD, TAT, PLEK, CUBN, SHC4, C3, SLITRK4, SIRPG, BMPR1B, TSPAN4, TSPAN11, AFAP1L2, TOX2, ALPK2, SLC51B, BATF, DPYD, SLC10A1, GDF7, OR2AG2, TLR10, AVPR1A, TBX21, IL1R2, IHO1, IFFO1, GPR132, ZNF671, TPST1, LRRK2, TOGARAM2, C1QB, ADAMTS2, ADRA1A, TSPAN6, PTPRT, SULF1, CCL2, GPR171, FCN3, ALDH8A1, EOMES, SHANK1, VASN, CILP, PDLIM7, TDRD10, PEAK3, VSTM4, CACNA1H, MT1F, SHISA3, ABI3, SLFN11, EMILIN1, FCRL5, KRT7, UPB1, RBP2, PHYHD1, DNASE1L3, IL21R, GPR174, BANK1, GPC6, CHST4, TBXA2R, NTSR1, LSP1, CHST2, GDPD5, ZNF132, PLAC9, C1R, KCNMB1, SLC9A9, TRPS1, LAX1, STAC, DOK6, GCNT4, KLRB1, CLMP, SIGLEC7, FMO2, NME8, MMP19, TBX2, TMEM132E, NRG3, HDC, GHRL, NAT2, LGR5, ALPK3, WNT7B, FLI1, BST2, LIMS2, CLEC11A, GALNT17, BEAN1, ECM1, TRIM58, CNDP1, NTRK3, LOXL1, LAIR1, CXCR2, LRRC15, ADH1B, CCL4, ADAMTS1, PPM1M, DUSP4, COL18A1, ANTXR1, HAPLN3, LILRA2, GIMAP6, GFRA2, ZEB2, PLCG2, MCC, PINLYP, CALHM2, SYNDIG1, RAB34, SLC22A17, PRAM1, CCDC184, SIRPB2, IGFBP3, MPDZ, KLRG1, PIK3R6, TRPC6, C1QTNF7, MAP1A, VWF, RARB, HAS1, CNKSR2, NCAM1, SUSD5, SOX18, NALCN, TRO, TUBB6, CDCA7, ADGRF1, SIGLEC10, HLA-DRB5, CSF1R, SLC34A2, MPO, PLCL2, PIK3CG, EDN2, IL16, SELP, ST3GAL1, SLC22A1, PDE1B, INMT, SCARF1, ZNF365, CYSLTR1, DLX3, MAMDC2, KLHL6, GYPC, RUNX2, XAF1, SSC5D, CD52, ADGRB3, COX6B2, CHST1, LMO2, CCR5, ANGPTL1, SRPX, TPSAB1, PLPP4, NNMT, COL5A2, FBLN7, ADAM33, TNFSF14, SLC47A1, ABCA9, TGFB1, PTH1R, CFAP300, FBXL7, MAPK10, CXCL11, TIMP2, ATP8A2, THSD7B, ADRB2, COL8A2, RADIL, CYP1A2, ZMYND15, ELAPOR1, ADGRA2, TNFAIP6, ENG, KLHL23, CD177, OIT3, KIAA0513, HAND2, CD79A, TIAM1, GBP5, PDGFRB, BHMT, COL6A2, TOX, NAP1L3, IRF4, ANKS1B, HTRA3, HS3ST2, STMN2, ANGPTL6, SCD5, LILRB4, CELF3, KCNT2, CNTNAP3B, IL18R1, APOL3, AFF3, ANGPTL2, CA2, CYBRD1, RORB, SOCS1, CD3E, SLC24A4, FNDC4, NPR1, SLIT3, ACSL1, MEX3A, PDE6B, BMP6, DRD2, CEP85L, FCN1, DERL3, IGFL2, CXCL12, FPR1, MSC, LAMC3, ABCA6, P2RY14, ZNF418, CHI3L1, S1PR3, TAFA5, DEPP1, NLRC4, FAP, OIP5, TRIM22, ARK2C, INHBA, HBA2, JAK3, MEIS1, HLA-DQB1, SOCS2, KIAA1755, CSF2RA, TXK, CTNND2, GIMAP8, FAM163B, VSIG2, XCR1, PDCD1, RBMS3, FYN, CD248, GPR68, SLC25A34, ABCC9, LDOC1, ANK1, NRG1, CD3G, ALOX5AP, IFITM10, IL10RA, FOXD2, VAV1, HSPB6, GPBAR1, REEP1, IGF1, TFR2, C1QA, LAYN, TFPI2, DDR2, DSCAML1, CCN4, TNS2, PCDHB2, SNAI3, CIB2, PRKCH, APOE, TMEM100, COL6A3, TF, C2CD4C, GLT1D1, DUOX1, ATRNL1, KLHDC7B, SMTNL2, SPN, GLT8D2, SERPINF1, LYL1, RAMP1, GMFG, DUOXA2, ARHGAP15, VAV3, CHRDL2, CCBE1, ACSM5, CD8A, MS4A7, IL1RN, SELL, PRKCB, C1QC, ATP10A, PDZD2, TOP2A, SLC28A1, TSC22D3, GASK1A, ADHFE1, TGFB3, NKG7, LAMP5, LPA, CPA3, PLIN5, ANXA13, USP18, H4C6, CASS4, JHY, IRAK3, VNN2, TENM4, ST6GALNAC6, CORO6, C4BPB, PLA2G5, PTPN22, IFI16, SEMA6B, ZNF681, UROC1, CD22, CEACAM3
Column: 41467_2018_4278_MOESM5_ESM.xls-1v2_3-Gene_Symbol
Caption: metastases from patients undergoing partial hepatectomy of resectable liver metastases (UC, NS, MSK1, and MSK**2**)  Supplementary Data 2

Paper: PMC5935683 (part 1 of 3)
